Paper: PMC10230010
Source: Rummagene, which extracts columns of genes from supplementary tables. Genes are given as human symbols even where the study used another organism, and not in the table's order.

Column: main.nxml--Gene
Caption: normalized to β-actin expression. The sequences of all primers used can be found in **Table 1**  All Primer SequencesCTSHWNT2PI16SCUBE3SEMA3CACTA2VIMFAPCD31CD45KRT20ACTB
Genes (12): ACTA2, KRT20, ACTB, PI16, SCUBE3, FAP, WNT2, PECAM1, SEMA3C, PTPRC, VIM, CTSH

Column: mmc1.xlsx-Blad1-Unnamed_0; mmc1.xlsx-Blad1-feature; mmc1.xlsx-Blad1-gene_name
Caption: Supplementary Table 1
Genes (375): CCNB1IP1, PI16, GABRA2, MIIP, CADM4, KMT2B, RALGPS1, TRIL, TRIM16, SYNGR2, DIPK1B, TOP1MT, CACNA2D1, RRAGD, RCAN1, SGCE, COL5A1, VASH2, PGRMC2, PARP6, GLS2, BTN3A2, COXFA4L3, UNC13A, PLA2G4C, DCDC2, PTPRB, FGF2, SETDB2, CD79A, TRANK1, CD36, ADCY4, DENND3, PKNOX2, GNB1L, HLA-E, RUNX3, C1QTNF3, ANO8, NALCN, WNT16, HES4, FAT3, EPB41L2, CAVIN1, KCNH7, DACT1, KDR, ANGPTL4, PCDH9, THEMIS2, STARD10, CTSH, RNF44, COX7A1, PIK3AP1, MLLT6, RNF19B, VSTM2L, LAMC1, TGFBI, SEMA3C, ETV5, ETV7, SGCG, THBD, LEF1, SYNE3, MROH6, IFI27, FEZ2, NRP1, SNTB1, NOA1, RELN, TMPRSS2, SLC37A4, MAPK8IP3, KCNJ8, TNNT2, NBEAL2, COPZ2, PKD1L2, XAB2, CAV1, FBXO6, FZD4, DLGAP3, PLA1A, PPFIA4, NBPF12, CNST, CPE, USP49, RERG, MFAP4, MALL, RRAGA, TMEM100, IFNLR1, TRIB2, TRPC6, N4BP2L1, LOX, TENT5C, GTPBP8, SORL1, C1orf115, VGLL3, HSPB6, PAN2, NAV1, SYNE2, NR0B1, WDR91, FAP, BHMT, REXO2, SCN9A, HAGHL, ITPKB, GRIK1, L3MBTL4, ARHGAP27, TRIM47, DDB2, CDC42EP3, PRPS2, FBN1, PTPRQ, MYCT1, CLIC6, B4GALT4, ANKRD50, PDK4, SOBP, TMEFF2, CMYA5, NSUN7, CCDC88C, RNF144A, TSPYL2, DOCK7, ADAMTS3, TRAPPC6A, NEK7, POSTN, BDNF, SCUBE3, IRF4, DNHD1, OCEL1, ERCC2, DAAM2, BBC3, EGLN1, NT5DC2, GUSB, TOR1AIP2, BCL2, NRIP1, ITPR3, MELTF, RASL10B, TAP1, NAPRT, ARRDC3, ABCC9, INMT, DDX11, LOXL3, CERS4, CACNA2D3, WNT2, LASP1, IGFBP3, RNF157, ATXN2L, BATF2, CCDC78, OXTR, CLEC14A, NPR1, REM2, ADGRL2, RPE, RNF115, MEST, CCDC85A, TRIM69, MRNIP, FCER2, SCARA5, FUCA1, MAP3K5, CYP11A1, AKAP12, ARRDC1, LRRC4B, VANGL2, RASSF6, DENND4B, PRRX1, NEFM, GBP4, PIGL, SPTLC3, STAT2, C2, EFEMP1, KRT34, DYNLT1, ADH1B, ANKRD10, STARD9, LOXL4, IL19, ZNF692, GRK3, RAB3B, ZNF503, HLA-C, CDK5RAP3, SIRAL2, PTP4A3, LYRM1, RCN1, FAM241B, KIAA0930, GBP5, COL3A1, PHF11, ZC3H12D, FN1, SPRED3, MAGEF1, LAMA4, NPR3, SOCS5, HIF1A, SERPINB7, JMJD7-PLA2G4B, PGM1, SMARCA1, SLC16A2, PRICKLE3, TPI1, GLTP, SFI1, STEAP1B, IL15RA, CHST6, SEMA4A, SERPINH1, CDH2, ATP8A1, ADAMTSL1, IGDCC4, SYNJ2BP, COL23A1, PENK, PCDHGB4, NME3, SLC22A23, ANKRD18B, GBA2, LOXL1, PPM1K, GNPNAT1, FZD2, DLC1, MX2, IGSF10, LRP4, FOXQ1, THEM6, TMEM237, BNIP3L, NKIRAS1, TAPBP, DSG2, NT5M, CDH10, GNG12, SKIL, B2M, SAMTOR, ANXA2, GALNT16, MEDAG, STAG3, SLC37A1, LDHA, RGS4, COX6B2, OAS1, TIMP1, PPP1R3C, SH2D3A, ACADS, GPRIN3, TCEAL7, SYTL1, RAPGEF1, ZFYVE9, ACTRT3, GPAM, ERGIC2, RHOJ, FCMR, ARHGEF25, BMF, ITSN2, DNAJC12, RGS9, P2RX7, CCL13, KLF13, RASD1, FZD1, TRIM25, HDAC6, TTLL4, SESN3, SLC9A1, ATP1A2, COL1A1, PRDX4, PAQR4, TSPAN33, NR2F1, IKBIP, BMPER, SPIRE2, IRF3, TP53I11, TENM2, NDST1, TRNP1, ACHE, LETMD1, TMEM167A, KCTD13, COMP, NDNF, HDC, BTN3A1, DHX58, PALMD, ANO9, ABCA13, CASS4, WWTR1, MYL4, SHANK1, CCDC80, ADCY6, EXTL1, KRTAP1-1, FIGN, QSOX1, UCP2, HAS2, ITGB2, HSH2D, MORF4L2, KCNJ12, EPHA5, TNFSF9, MX1, B4GALNT3, MAB21L1, ABCA8, PRPS1
